Paper: PMC3760640
Source: Rummagene, which extracts columns of genes from supplementary tables. Genes are given as human symbols even where the study used another organism, and not in the table's order.

Column: JEV-1-18704.nxml--Gene_symbol
Caption: poor prognosis; they are also overexpressed in CRC/metastatic cancer and associated with multidrug resistance (**Table II**)  CRC progression- and metastasis-related proteins enriched in SW620 EVs compared to SW480 EVsCD276FSCN1MARCKSMYH10MYO1BPAK4PROM1STRAPVCLYBX1ANXA1ANXA11HMGADPEP1FMNL1FMNL2LAMP1LCKLCP1MACC1SLC12A2TAGLN2VIMAK2HSPA9LGALS3BPS100A14S100A4S100A6S100A9SDCBPSDCBP2ABCC4CACYBPGSTP1
Genes (34): ABCC4, AK2, ANXA1, ANXA11, CACYBP, CD276, DPEP1, FMNL1, FMNL2, FSCN1, GSTP1, HSPA9, LAMP1, LCK, LCP1, LGALS3BP, MACC1, MARCKS, MYH10, MYO1B, PAK4, PROM1, S100A14, S100A4, S100A6, S100A9, SDCBP, SDCBP2, SLC12A2, STRAP, TAGLN2, VCL, VIM, YBX1
